Paper: PMC6521816
Gene lists read by software from the paper's tables and supplementary files (Rummagene). Names were converted to human gene symbols, whatever the organism studied; row order is not kept.

Column: supplementary_table_evz093.docx-0-Strain_ID
Caption: n = 3 body sites or were from the undefined origin [n = 4] (**supplementary table 1**)  Click here for additional data file
Genes (25): BRAF, KRAS, LZTR1, MAPK1, MRAS, NRAS, PSMD1, PTPN11, RAF1, RIT1, RPS13, RPS15, RPS16, RPS17, RPS18, RPS19, RPS20, RPS21, RPS23, RPS5, RRAS2, SOS1, SOS2, SPRED2, TNFAIP3
